Paper: PMC5059113
Source: Rummagene, which extracts columns of genes from supplementary tables. Genes are given as human symbols even where the study used another organism, and not in the table's order.

Column: ganc-07-229.nxml--Unnamed_1
Caption: phase (Table 2 and Supplementary Figure 2A). In our GSEA, “BIOCARTA_ RACCYCD_PATHWAY” (http://www.biocarta.com/pathfiles/h_RacCycDPathway.asp) contains **3**  Validated SNPs from significant pathways in independent populationsGeneCACNB2CACNA1CCACNA1SCOL4A2SRCRAPGEF1CCNE1SKP1HERPUD1
Genes (9): CACNB2, CACNA1C, COL4A2, CACNA1S, SKP1, HERPUD1, SRC, RAPGEF1, CCNE1
